Paper: PMC8218368
Source: Rummagene, which extracts columns of genes from supplementary tables. Genes are given as human symbols even where the study used another organism, and not in the table's order.

Column: WJG-27-3342.nxml--Unnamed_0
Caption: mADSCs secretome were prepared from the conditioned medium in which mADSCs were cultured with **1**  Cytokine expression profiles in the secretomes of mouse adipose-derived stem cells and mouse adipose-derived stem cells stimulated with lipopolysaccharides (μg/mL) for 24 hCCL4G-CSFCXCL2CXCL10GM-CSFCCL3TNF-αIL-1raCXCL1CCL1CCL5CD54CXCL9M-CSFIL-6IFN-γCXCL12TIMP-1CCL2IL-1α
Genes (14): TIMP1 CCL3 CXCL9 CXCL1 ICAM1 IL1RN CCL1 CCL5 CXCL2 CCL4 CCL2 CXCL12 CXCL10 IL6
